Gene lists read by software from the paper's tables and supplementary files (Rummagene). Names were converted to human gene symbols, whatever the organism studied; row order is not kept.

Genes (12): CKB, XRCC3, ATP5MJ, TMEM121, KLC1, BAG5, PPP1R13B, ASPG, TDRD9, COA8, TRMT61A, KIF26A
Column: v1.xml-Table_2-Genes_in_Homo_sapiens_in_genomic_ordera

Paper: PMC3780782
